Paper: PMC10972559
Source: Rummagene, which extracts columns of genes from supplementary tables. Genes are given as human symbols even where the study used another organism, and not in the table's order.

Column: elife-88830-supp1.docx-0-Unnamed_0
Genes (13): GAPDH, HDAC1, HDAC10, HDAC11, HDAC2, HDAC3, HDAC4, HDAC5, HDAC6, HDAC7, HDAC8, HDAC9, NUPR1
